Paper: PMC6959278
Source: Rummagene, which extracts columns of genes from supplementary tables. Genes are given as human symbols even where the study used another organism, and not in the table's order.

Column: 41598_2019_Article_57149.nxml--Causative_Gene
Caption: We detected the disease-causing gene mutation in 85% of patients with CNS, 5**3**  Genes with disease-causing mutations in 230 Japanese patients with proteinuriaWT1NPHS1INF2TRPC6LAMB2ADCK4NUP107LMX1BACTN4PAX2COL4A5Others(COQ6, FAT1, PLCE1, SMARCAL1, TTC21B, MYH9, CUBN,LAMA5)causative mutations not detected
Genes (11): ACTN4 COL4A5 COQ8B INF2 LAMB2 LMX1B NPHS1 NUP107 PAX2 TRPC6 WT1
